Source: Rummagene, which extracts columns of genes from supplementary tables. Genes are given as human symbols even where the study used another organism, and not in the table's order.

Genes (18): ACADL, ACSL3, SOD1, PTGS2, TIGAR, PDK1, MT-CO2, PPARGC1A, HK1, LDHA, GLRX2, ECHS1, PLAC8, CPT1B, PDHA1, TXNRD1, GAPDH, POU5F1
Column: RAF-23-0057.nxml--Name_ID
Caption: expression analysis was carried out by real-time quantitative PCR (RT-qPCR) for the following genes (**Table 1**)  Primer sequences used for gene expression analysisACADLACSL3CPT1BECHS1HK1GAPDHGLRX2LDHAMT-CO2PLAC8POU5F1TXNRD1PPARGC1APDK1PTGS2PDHA1SOD1TIGARTALDO

Paper: PMC10762584
